Paper: PMC3266233
Source: Rummagene, which extracts columns of genes from supplementary tables. Genes are given as human symbols even where the study used another organism, and not in the table's order.

Column: pone.0028268.s003.xlsx-DIscovery_Imputed_All_logistic-Annotated_locus
Caption: ALI cohort. We have included all loci with p<0.01 in Phase 1 in Supplemental **Table S2**  Imputed Phase 1 loci with p<0.01 for ALI association. (Abbreviations: CHR, chromosome; SNP, single nucleotide polymorphism; BP, base pair location; OR, odds ratio; ANNOT, annotated locus).(XLSX)  Click here for additional data file
Genes (2042): A2ML1, AAMDC, AANAT, ABCA1, ABCA13, ABCB11, ABCB4, ABCB5, ABCB8, ABCC1, ABCC4, ABCC9, ABCF2, ABI1, ABL1, ABLIM1, ABLIM3, ABO, ABTB2, ACACA, ACACB, ACAP2, ACER2, ACER3, ACKR3, ACO1, ACO2, ACP2, ACP3, ACSBG1, ACSL5, ACSL6, ACSM1, ACSS1, ACSS3, ACTA2, ACVR1, ACY3, ACYP2, ADAM12, ADAM7, ADAMTS13, ADAMTS16, ADAMTS17, ADAMTS2, ADAMTS9, ADAMTSL1, ADAP1, ADARB2, ADCY10, ADCY2, ADCY8, ADCYAP1R1, ADD2, ADGRA3, ADGRB3, ADGRE1, ADGRF4, ADGRF5, ADGRG3, ADGRV1, AFMID, AGAP1, AGBL4, AGGF1, AGO3, AGPAT4, AGT, AHRR, AIFM2, AIMP1, AIPL1, AIRE, AKAIN1, AKAP1, AKAP5, AKAP6, AKIRIN1, AKNAD1, AKR1E2, ALCAM, ALDH1A2, ALDH1L2, ALDH3B1, ALDH3B2, ALK, ALKBH6, ALKBH8, AMDHD1, AMFR, AMPD3, AMZ1, ANK2, ANK3, ANKEF1, ANKFN1, ANKLE2, ANKRD13D, ANKRD22, ANKRD27, ANKRD44, ANKS1A, ANKS1B, ANKS4B, ANO1, ANO2, ANO3, ANO4, ANO7, ANTXRL, ANXA1, ANXA3, ANXA4, ANXA6, ANXA9, AOPEP, AP1G1, AP2A1, AP4B1, AP5S1, APAF1, APBA1, APBB1, APBB1IP, APBB2, APCDD1L, APH1B, APOB, APOBEC3D, APP, ARFGAP2, ARFGEF3, ARHGAP10, ARHGAP18, ARHGAP24, ARHGAP25, ARHGAP26, ARHGAP31, ARHGAP32, ARHGAP40, ARHGAP42, ARHGEF10, ARHGEF28, ARHGEF7, ARID1B, ARID5A, ARID5B, ARL1, ARL15, ARL3, ARL9, ARMC3, ARRB1, ARRDC4, ART3, ASAP2, ASB4, ASIC2, ASIC3, ASS1, ASTN2, ASXL3, ATAT1, ATE1, ATF7, ATF7IP, ATG5, ATG7, ATP10A, ATP1B1, ATP2B2, ATP6V0E2, ATP8A2, ATP8B2, ATP9A, ATRN, ATRNL1, ATXN7L1, ATXN7L2, AUH, AUTS2, AXDND1, B3GAT1, B4GALT5, BACE2, BAG3, BAIAP2, BARX2, BAX, BAZ2B, BBS2, BBX, BCAT1, BCL10, BCL2, BCL2L13, BCR, BDH1, BDKRB2, BEAN1, BEND7, BFAR, BHMT, BICC1, BICD1, BID, BIK, BLK, BLTP1, BLTP3B, BLZF1, BMAL1, BMAL2, BMF, BMP5, BMP7, BMPER, BMPR1A, BMPR1B, BNIPL, BRAP, BRINP3, BRIP1, BRSK1, BTBD16, BTC, BZW2, C12orf42, C16orf78, C19orf12, C1R, C1RL, C1orf226, C2, C20orf203, C22orf31, C2CD2, C2CD3, C8A, C8orf34, CA10, CA5A, CACHD1, CACNA1B, CACNA1E, CACNA1I, CACNA1S, CACNA2D1, CACNA2D3, CACNB2, CACNB4, CADM1, CADM2, CADPS, CADPS2, CALB2, CALD1, CAMK1, CAMK1D, CAMK2B, CAMTA1, CAND2, CANX, CAP2, CAPN14, CAPN2, CAPN3, CAPZA1, CARD10, CARMIL1, CARNS1, CARS2, CASP14, CASP9, CASR, CASS4, CASZ1, CATSPER2, CATSPERB, CATSPERG, CAV3, CBLB, CBR1, CBX2, CC2D2A, CCBE1, CCDC102B, CCDC12, CCDC14, CCDC141, CCDC150, CCDC167, CCDC172, CCDC174, CCDC178, CCDC181, CCDC190, CCDC27, CCDC77, CCDC88C, CCDC9, CCKBR, CCL24, CCN4, CCNB1, CCND2, CCR6, CCSER1, CD101, CD207, CD226, CD40, CDA, CDC123, CDC25B, CDC42SE1, CDC50A, CDH12, CDH13, CDH16, CDH22, CDH23, CDH4, CDH6, CDH8, CDIN1, CDK13, CDK14, CDK2, CDK5, CDK8, CDKAL1, CDYL, CEACAM18, CEBPZ, CELF1, CEMIP2, CENPH, CENPM, CERS3, CERS6, CES2, CES5A, CFAP418, CFAP74, CFAP95, CHADL, CHAT, CHCHD3, CHD4, CHIA, CHIT1, CHL1, CHN2, CHST11, CHST3, CHST8, CHST9, CHSY1, CIMIP6, CKAP5, CKMT1A, CKMT1B, CLCC1, CLCN3, CLCNKB, CLDN10, CLDN14, CLDN23, CLEC16A, CLEC4A, CLIC5, CLINT1, CLIP1, CLNK, CLPTM1, CLSTN2, CLUL1, CMC2, CMIP, CMTM7, CNEP1R1, CNGB1, CNNM1, CNOT1, CNOT4, CNTLN, CNTN1, CNTN4, CNTN5, CNTN6, CNTNAP1, CNTNAP2, COL11A1, COL13A1, COL18A1, COL19A1, COL22A1, COL26A1, COL4A1, COL4A2, COL4A3, COL5A1, COL6A2, COL6A3, COMMD1, COQ4, CP, CPA2, CPA6, CPB2, CPLX1, CPNE2, CPNE5, CPNE7, CPQ, CPT1A, CPVL, CPXM2, CR1, CRACD, CRADD, CREB3L2, CREB5, CRHR1, CRIM1, CRIPT, CRISP2, CRISP3, CRPPA, CRTAC1, CRY2, CRYGN, CRYZ, CSGALNACT1, CSMD1, CSMD2, CSRNP1, CSRNP3, CSTA, CSTF1, CSTPP1, CTBP2, CTIF, CTNNA2, CTNNA3, CTNND2, CTTN, CTTNBP2, CUBN, CUL1, CUL9, CUX1, CXCL9, CXCR2, CYB561D1, CYFIP1, CYP2S1, CYP39A1, CYP4F12, CYP4F3, CYP4F8, CYRIA, CYTH4, DAAM1, DAB1, DACT3, DAOA, DAPK1, DAPK2, DBX2, DCAF16, DCAF17, DCAF4, DCAF5, DCBLD1, DCC, DCHS2, DCLRE1B, DCPH1, DCST1, DCTN5, DCUN1D1, DCUN1D5, DDAH1, DDB2, DDOST, DDX52, DDX60L, DEFB125, DEFB131A, DEPTOR, DGKB, DGKD, DGKG, DGKH, DGLUCY, DHX16, DHX57, DIABLO, DIAPH3, DICER1, DIO1, DIP2C, DIRAS2, DIS3, DIS3L2, DKK3, DLC1, DLG1, DLG2, DLGAP1, DMRT1, DNAH10, DNAH11, DNAH17, DNAH2, DNAH9, DNAI1, DNAI3, DNAJA4, DNAJC3, DNER, DNMT3A, DOCK1, DOCK10, DOCK2, DOCK3, DOCK4, DOCK9, DOK6, DPF3, DPH6, DPP10, DPP4, DPP6, DPY19L1, DPYD, DPYSL2, DRD1, DRGX, DSCAM, DSG2, DST, DTD1, DUSP19, DYNC1I1, DYNC2H1, DYSF, DZANK1, DZIP1L, E2F2, E2F3, E2F8, EAPP, EBF1, EDARADD, EDIL3, EDNRA, EDNRB, EEF1AKMT1, EFCAB11, EFCAB5, EFHD1, EFTUD2, EGFLAM, EHBP1L1, EID2, EID2B, EIF2AK4, EIF3B, ELAVL4, ELK3, ELMO1, ELOVL2, ELOVL4, ELOVL6, ELSPBP1, EMC1, EMID1, EML6, EMP2, ENAH, ENPEP, ENPP1, ENPP2, ENPP3, ENPP4, ENPP5, ENSA, ENTREP2, EOGT, EP400, EPB41L4A, EPC2, EPCIP, EPDR1, EPG5, EPHA3, EPHA4, EPHX1, EPM2A, ERAP1, ERBB4, ERC1, ERC2, ERCC2, ERG, ERI1, ERICH4, ERO1A, ERO1B, ERVV-2, ESR1, ESRRG, EVC2, EXOC2, EYS, EZH2, F13A1, F2, FAABTP, FADS6, FAF1, FAM120A, FAM124B, FAM135B, FAM13A, FAM13B, FAM149A, FAM167A, FAM174B, FAM184A, FAM185A, FAM20B, FAM53B, FANCM, FARP1, FARP2, FARS2, FARSA, FAS, FBLN7, FBXL14, FBXL4, FBXO11, FBXO39, FBXO42, FBXW4, FEM1C, FER, FER1L5, FFAR4, FGFR2, FHAD1, FHIT, FHL2, FIG4, FIP1L1, FKTN, FLRT2, FLT1, FMN1, FMN2, FMNL2, FNBP4, FNDC7, FOXJ1, FOXK2, FOXN3, FOXP1, FREM1, FREM3, FRK, FRMD3, FRMD4A, FRMD4B, FRMD5, FRMD6, FRY, FRZB, FSD1L, FSIP2, FSTL4, FTCDNL1, FTO, FUT8, FXN, FYB1, FYB2, GABBR2, GABPB2, GABRA2, GABRB1, GABRG3, GABRR2, GADL1, GALNT1, GALNT13, GALNT14, GALNT15, GALNT17, GALNT18, GALNT9, GALNTL6, GAREM1, GARIN1B, GAS2, GAS7, GATA5, GATAD2B, GBA3, GBE1, GCFC2, GCK, GCNT1, GCOM1, GDI2, GDPD1, GFAP, GFOD1, GFRA2, GKAP1, GLB1, GLCCI1, GLDN, GLI2, GLIPR2, GLIS1, GLIS3, GMNN, GNA14, GNAT1, GNB1, GNE, GNG4, GNS, GOLGA2, GOLIM4, GOLPH3L, GOPC, GORASP1, GOT1, GPA33, GPATCH2, GPATCH8, GPBP1, GPC5, GPC6, GPM6A, GPR15LG, GPR176, GPR39, GPRC5A, GPSM2, GRAMD1B, GRAMD2B, GRB10, GREB1, GRID1, GRID2, GRID2IP, GRIK2, GRIN2A, GRIN3A, GRK4, GRK5, GRM7, GRM8, GSG1L, GSK3B, GSTO2, GTSE1, GUCY1A2, GYG1, GYS1, HAUS2, HCN1, HCN4, HDAC2, HDAC4, HDAC9, HDGFL1, HDGFL2, HDLBP, HEATR3, HECTD4, HECW1, HECW2, HERC3, HERC5, HHAT, HIP1, HIVEP1, HIVEP3, HK3, HLA-DPB1, HLTF, HMGCLL1, HNF4A, HOXB1, HOXB2, HOXB3, HOXB7, HOXB9, HPF1, HPS3, HS2ST1, HS3ST2, HS3ST4, HSD17B4, HSPA2, HSPG2, HTR1E, HTR4, HTRA3, HUNK, HYCC1, HYDIN, IBSP, IER3, IFNAR1, IFT140, IFT57, IFT80, IFT88, IGF2BP2, IGFBP7, IGHMBP2, IGSF21, IGSF22, IGSF9, IGSF9B, IKZF3, IKZF4, IL10, IL10RB, IL12RB2, IL17D, IL18R1, IL1R1, IL1RAP, IL27RA, IL36A, IL40, ILDR2, IMMP2L, IMPA2, INIP, INPP4B, INSC, INTS4, INTS6, INTS9, IP6K3, IQCF5, IQGAP2, IQSEC1, IRAK2, IRF4, ISX, ITGA1, ITGA2, ITGA9, ITGAL, ITGB4, ITIH3, ITIH4, ITIH5, IYD, JAK1, JARID2, JAZF1, KALRN, KANK2, KANSL3, KAT2B, KATNAL1, KAZN, KCNAB1, KCNB1, KCNB2, KCND3, KCNG2, KCNG3, KCNH5, KCNH7, KCNIP1, KCNIP4, KCNJ3, KCNK10, KCNK2, KCNK7, KCNMA1, KCNMB3, KCNN3, KCNQ2, KCNQ3, KCNQ5, KCNT2, KCTD1, KCTD16, KCTD8, KDM4C, KDM5B, KDM7A, KHDRBS3, KIAA0825, KIAA1217, KIAA1549L, KIAA1671, KIAA1755, KIF13A, KIF13B, KIF17, KIF26B, KIF27, KIF6, KIRREL1, KIRREL3, KIZ, KLB, KLF13, KLF5, KLF7, KLF9, KLHL1, KLHL14, KLHL2, KLHL7, KLRB1, KMT5B, KNTC1, KPNA1, KRT80, KRT86, KSR2, KTN1, KYNU, L3MBTL3, L3MBTL4, LAMA1, LAMA2, LAMA5, LANCL1, LARGE1, LARP7, LARS2, LAYN, LBP, LCLAT1, LCORL, LDAF1, LDAH, LDHAL6A, LDLRAD4, LECT2, LEPR, LGMN, LGR5, LHFPL2, LHFPL3, LIFR, LILRB3, LIMA1, LIMCH1, LIMS2, LINGO1, LINGO2, LIPM, LIPN, LITAF, LMBR1, LMF1, LMO2, LMTK3, LMX1A, LMX1B, LNX1, LONRF2, LPO, LPP, LRCH1, LRFN2, LRIG3, LRMDA, LRP1B, LRP2, LRP4, LRRC20, LRRC28, LRRC43, LRRC46, LRRC4C, LRRFIP1, LSAMP, LTAP1, LTBP1, LTBP2, LUZP2, LYAR, LYNX1, LYPD2, LYST, LYZ, MACC1, MACROD2, MACROH2A2, MAD1L1, MADD, MAGI1, MAGI2, MAGI3, MAMDC2, MAML1, MAML2, MAML3, MAN1A2, MAN2B2, MAP1A, MAP1B, MAP2K6, MAP3K4, MAP3K9, MAP6, MAPK10, MAPK11, MAPK12, MAPK4, MAPK8IP1, MAPKAPK2, MAPRE2, MARK1, MASP1, MAST3, MAVS, MBD5, MBLAC2, MBOAT1, MBP, MC2R, MCC, MCCC1, MCF2L, MCM5, MCPH1, MCTP1, MCTP2, MDC1, MDGA2, ME1, MEAK7, MED12L, MED26, MED27, MEGF10, MEIS2, MEP1A, METTL16, METTL22, METTL2B, METTL8, MFHAS1, MFSD6L, MGRN1, MICAL2, MICAL3, MIER2, MINDY2, MIPEP, MKLN1, MLC1, MLLT1, MLLT3, MMP17, MMP9, MN1, MOB2, MOCOS, MON2, MOV10, MOV10L1, MPDZ, MPP4, MPP7, MPPE1, MPV17L2, MPZL1, MRAS, MREG, MRM2, MRNIP, MRPL42, MRPS6, MS4A12, MSRA, MSRB3, MTA3, MTARC1, MTCH1, MTCL1, MTCL3, MTDH, MTFMT, MTG2, MTHFD1, MTHFD1L, MTMR7, MTRF1L, MTURN, MTUS1, MTUS2, MUC17, MVB12B, MX1, MXRA7, MYBPC3, MYCBP2, MYH1, MYH14, MYH6, MYLK, MYLK4, MYO10, MYO16, MYO18B, MYO1B, MYO3A, MYO3B, MYO5B, MYOM3, MYT1L, N4BP1, N4BP2, N4BP2L2, NAAA, NAALADL2, NAB1, NADK, NAGA, NAGLU, NALCN, NALF1, NATD1, NAV2, NAV3, NBPF1, NCAM2, NCAPG, NCAPG2, NCKAP5, NCR2, NCS1, NCSTN, NDRG1, NDST4, NDUFB1, NDUFS4, NECAB2, NECAP1, NECTIN1, NECTIN2, NEDD4L, NEGR1, NEIL3, NEK2, NELL1, NELL2, NETO1, NFASC, NFAT5, NFIB, NFYA, NGEF, NGF, NID1, NID2, NINJ2, NINL, NKAIN2, NKAIN3, NLGN2, NLRC5, NLRP13, NLRP2, NLRP8, NME7, NMI, NMNAT3, NMUR1, NOS1, NOS1AP, NOS3, NOSTRIN, NOX3, NPAS3, NPR3, NPTN, NPVF, NR1H3, NR1I2, NR4A1, NREP, NRG1, NRG3, NRIP1, NRM, NRP1, NRSN1, NRTN, NRXN1, NRXN3, NSMAF, NSRP1, NSUN4, NT5DC1, NTM, NTN1, NTRK3, NTSR1, NUB1, NUCKS1, NUDCD1, NUGGC, NUMB, NUP160, NUP188, NUP210L, NUP50, NUS1, NUTM1, NWD2, NXN, NXPE4, NXPH1, NXPH2, OARD1, OCA2, OGDH, OLFM1, OLFM3, OLFM4, OPCML, OPRK1, OPRM1, OR10H1, OR2A14, OR2AE1, OR2F2, OR51B5, OSBP2, OSBPL10, OSBPL3, OSER1, OTOA, OTOL1, OTUB2, OTUD7A, OTUD7B, OTULINL, OXR1, P3H3, P4HB, PACRG, PACSIN3, PAG1, PAH, PAK5, PAK6, PALLD, PALM2AKAP2, PAN3, PAPLN, PAPPA, PAPSS2, PARN, PARP15, PARVA, PARVB, PARVG, PATJ, PAX3, PAX5, PAX7, PAX9, PBRM1, PBX1, PCDH9, PCLO, PCNX2, PCNX3, PCOLCE2, PCP4, PCSK1, PDCD1LG2, PDCD2, PDCD6IP, PDE10A, PDE1C, PDE4B, PDE4C, PDE6A, PDE7B, PDIA3, PDPR, PDSS1, PDZRN4, PEBP4, PECAM1, PER2, PEX14, PEX16, PGBD5, PGCKA1, PGM2, PGR, PHACTR3, PHF14, PHF21A, PHF21B, PHLPP2, PHOSPHO1, PHYHIP, PI16, PIBF1, PID1, PIEZO2, PIGB, PIGT, PIK3R1, PIK3R5, PINK1, PIP4K2A, PIP4K2B, PITPNC1, PITPNM3, PIWIL3, PJA2, PKD2L1, PKHD1, PKP4, PLA2G4C, PLA2G4F, PLA2G5, PLA2G7, PLAGL1, PLB1, PLCB4, PLCE1, PLCG2, PLD5, PLEKHA6, PLEKHA7, PLEKHG1, PLEKHG3, PLEKHH1, PLEKHO2, PLPP3, PLPPR1, PLXNA4, PM20D1, PMEL, PMP22, PNLIPRP3, PNPLA1, PNPLA3, PNPO, POLE, POLQ, POLR1A, POLR1D, POLR3A, POLR3F, POLR3G, POM121C, POMT2, PON1, POU2F1, POU6F2, PPARG, PPARGC1A, PPARGC1B, PPCDC, PPFIA2, PPIE, PPIP5K1, PPM1E, PPM1H, PPME1, PPP1CA, PPP1R10, PPP1R12A, PPP1R13L, PPP1R16B, PPP1R1A, PPP1R2, PPP1R36, PPP1R7, PPP1R9B, PPP2R2A, PPP4R3A, PRAC2, PRCD, PRDM16, PRDM6, PREP, PREX2, PRICKLE2, PRIM2, PRKAG2, PRKAR2A, PRKCA, PRKCB, PRKCE, PRKCH, PRKD1, PRKD3, PRKDC, PRKG1, PRKG2, PRKN, PRL, PRND, PRR11, PRR16, PRR3, PRR5L, PRSS38, PRSS50, PRTFDC1, PRTG, PRUNE1, PSD3, PSG5, PSMB1, PSMC3, PTAFR, PTCHD4, PTDSS1, PTGER3, PTGR2, PTH2R, PTN, PTPA, PTPN22, PTPN6, PTPRC, PTPRD, PTPRE, PTPRG, PTPRM, PTPRN2, PTPRO, PTPRQ, PTPRT, PTPRZ1, PXDN, PXDNL, PYGO1, QTGAL, R3HDM1, RAB11FIP3, RAB11FIP4, RAB27A, RAB37, RAB3B, RAB5A, RAB5B, RAB6A, RAB7A, RAD21L1, RAD23B, RAD9A, RALA, RALYL, RANBP9, RAP1GAP, RAP1GAP2, RAPGEF1, RARB, RASGEF1A, RASGEF1C, RASGRF1, RASGRF2, RASSF4, RASSF5, RASSF8, RASSF9, RB1, RBBP8, RBBP9, RBFOX1, RBFOX3, RBM18, RBM43, RBM47, RBM6, RBMS3, RBPMS, RC3H1, RCOR1, REC114, RELA, RELCH, RELL1, RELN, RERG, RESF1, RETREG1, RETREG3, RFC3, RGS12, RGS6, RGS7BP, RHBDF2, RHOBTB3, RHOG, RHOU, RHPN2, RIGI, RIMS2, RIN2, RIPK4, RIPOR2, RMND1, RNASE7, RNF111, RNF125, RNF130, RNF14, RNF144A, RNF17, RNF2, RNF220, RNF24, RNF32, RNF41, RNF43, RNFT2, RNGTT, RNMT, RNPEPL1, ROBO1, ROBO2, ROPN1, ROR2, RORA, RORB, RPH3AL, RPS6KA2, RPTOR, RRBP1, RRM1, RRM2, RSBN1, RSF1, RSL24D1, RSRC1, RSRC2, RSU1, RTP2, RUFY4, RUNX1, RXRA, RYR2, SAE1, SALL4, SAMD12, SAMD4A, SAMD7, SAMM50, SASH1, SATB1, SBF2, SCAPER, SCARA5, SCEL, SCFD2, SCG5, SCGN, SCN3B, SCTR, SCUBE1, SCUBE2, SDAD1, SDC2, SDC4, SDK1, SDK2, SEC16B, SEC23A, SEC23B, SEL1L2, SEL1L3, SELENOV, SEMA3A, SEMA3E, SEMA3F, SEMA4A, SEMA4B, SEMA5A, SEMA5B, SEMA6C, SEMA6D, SENP2, SERBP1, SERINC5, SERPINA3, SERPINE3, SETD4, SETD5, SETD7, SFMBT1, SFMBT2, SFXN1, SFXN2, SGCG, SGCZ, SGK1, SGPL1, SGPP1, SGSM2, SH2D1B, SH2D3C, SH3BGR, SH3GLB1, SH3PXD2B, SH3RF1, SH3RF3, SHANK2, SHB, SHISA2, SHISA9, SHKBP1, SHLD1, SHLD2, SIDT1, SIGLEC6, SIK2, SIMC1, SIRPA, SIRPG, SKAP1, SLAIN1, SLC12A5, SLC12A8, SLC13A3, SLC13A5, SLC16A12, SLC16A14, SLC18A1, SLC19A2, SLC20A2, SLC22A23, SLC22A3, SLC24A3, SLC24A4, SLC25A24, SLC25A37, SLC25A48, SLC26A7, SLC26A8, SLC26A9, SLC27A4, SLC28A1, SLC28A3, SLC2A1, SLC2A13, SLC30A1, SLC34A2, SLC35F4, SLC38A3, SLC38A8, SLC39A8, SLC45A3, SLC4A10, SLC4A2, SLC5A5, SLC60A1, SLC66A3, SLC6A11, SLC6A18, SLC6A19, SLC6A3, SLC7A14, SLC8A1, SLC9C2, SLCO1A2, SLCO3A1, SLF1, SLIT2, SLIT3, SMARCA2, SMC4, SMC5, SMCP, SMO, SNAP23, SNPH, SNRPN, SNTG2, SNX29, SNX30, SNX33, SNX6, SNX7, SNX8, SOAT1, SOBP, SOCS6, SORBS2, SORCS1, SORCS2, SORCS3, SORL1, SORT1, SOX5, SOX6, SP100, SP140, SP140L, SPAG16, SPAG17, SPATA18, SPATA21, SPATA31E1, SPATA6L, SPATS1, SPC24, SPDEF, SPDYC, SPECC1, SPEF2, SPINT2, SPNS2, SPNS3, SPOCK1, SPON1, SPPL2A, SPRED2, SPTB, SPTBN1, SPTBN4, SPTLC1, SQSTM1, SREBF2, SRGAP3, SRL, SSBP2, SSBP3, SSH2, SSH3, ST18, ST3GAL1, ST3GAL6, ST6GAL1, ST6GAL2, ST6GALNAC3, ST7L, ST8SIA1, ST8SIA6, STAC, STAM, STARD13, STARD9, STC1, STEAP1B, STIM1, STK31, STK32B, STK38L, STK4, STOX2, STUM, STX8, STXBP5L, SUDS3, SUGCT, SULF1, SULF2, SULT2B1, SUOX, SUPT4H1, SYCP2L, SYNE2, SYNE4, SYNGR2, SYNJ1, SYNPR, SYT1, SYT14, SYT16, SYTL3, SZRD1, TAB2, TADA3, TAF2, TAF3, TAF5L, TAF8, TAFA2, TAFA4, TAFA5, TAGLN2, TAGLN3, TANC1, TANK, TARBP1, TASOR2, TBC1D1, TBC1D10C, TBC1D16, TBC1D22A, TBC1D22B, TBC1D4, TBC1D9, TBCA, TBP, TCAF1, TCF12, TCF20, TCF4, TCP11L2, TEAD1, TEAD4, TEC, TECPR2, TECTB, TEKT1, TEKT5, TENM2, TENM4, TENT5C, TEX14, TEX29, TFDP2, TFPI, TG, TGFBR2, TGM4, THBS2, THBS4, THEMIS, THRB, THSD7A, THSD7B, THUMPD3, TJP2, TLCD4-RWDD3, TLE1, TLN2, TMCC1, TMCC3, TMCO4, TMEFF2, TMEM108, TMEM117, TMEM132B, TMEM132D, TMEM150B, TMEM150C, TMEM151A, TMEM163, TMEM196, TMEM217, TMEM26, TMEM41B, TMEM87B, TMEM94, TMF1, TMOD1, TMPRSS9, TMTC4, TMX1, TNC, TNFRSF10A, TNFRSF10B, TNFRSF11A, TNFRSF18, TNFRSF19, TNFRSF21, TNFSF4, TNPO2, TNS1, TNS3, TOP1MT, TOX, TOX2, TP53INP1, TP63, TP73, TPK1, TPM3, TRAM1L1, TRAM2, TRAPPC12, TRAPPC9, TREML4, TRERF1, TRHDE, TRIM22, TRIM56, TRIM58, TRIO, TRIP11, TRPM3, TRPM8, TRPS1, TRPV1, TSHR, TSHZ1, TSLIG3C, TSNARE1, TSPAN2, TSPAN9, TSPEAR, TTC21A, TTC23L, TTC29, TTC39B, TTC7A, TTC7B, TTC9, TTLL12, TTLL2, TUB, TUBA8, TUBG2, TUSC3, TXN, TXNDC8, UBAP2L, UBASH3A, UBE2N, UBE4B, UBR4, UBTD1, UBXN4, UGGT2, UGP2, UGT2B10, UMODL1, UNC13A, UNC13C, UNC5C, UNC79, UQCC2, URB2, USH2A, USP35, USP4, USP46, UST, VAV1, VAV3, VIT, VNN1, VPS13D, VPS33A, VPS35L, VPS39, VPS54, VPS8, VRK1, VTCN1, VWA3A, VWA3B, WAC, WBP1L, WDPCP, WDR33, WDR48, WDR72, WDR76, WHRN, WNT5B, WSCD1, WT1, WWC1, WWOX, WWTR1, XKR4, XPO4, XXYLT1, XYLT1, YBX2, YIPF1, YIPF5, YKT6, YWHAG, ZBED3, ZBTB16, ZBTB20, ZC3H12D, ZC3H13, ZC3HAV1, ZCCHC2, ZDHHC11, ZDHHC14, ZEB2, ZFHX3, ZGRF1, ZHX2, ZKSCAN4, ZMAT4, ZMIZ1, ZMYM2, ZNF106, ZNF155, ZNF215, ZNF221, ZNF254, ZNF354A, ZNF385B, ZNF385D, ZNF398, ZNF407, ZNF410, ZNF419, ZNF423, ZNF440, ZNF462, ZNF483, ZNF534, ZNF544, ZNF578, ZNF608, ZNF622, ZNF652, ZNF682, ZNF709, ZNF710, ZNF727, ZNF772, ZNF8, ZNF804A, ZNF827, ZNF862, ZNRF3, ZRANB2, ZRANB3, ZSCAN9

Column: pone.0028268.s004.xls-Sheet1-gene_symbol
Caption: direction of OR when adjusted for age, gender, ISS, and mechanism of trauma (Supplemental **Table S3**)  Phase 2 SNPs with p<0.05 and consistent direction of OR when adjusted for age, gender, injury severity score (ISS), and mechanism of trauma. (Abbreviations: SNP, single nucleotide polymorphism; BP, base pair location OR, odds ratio; Discovery_or_trend, odds ratio from phase 1 additive trend model; Discovery_p_trend, p value from phase 1 additive trend model; maf, minor allele frequency; ali: acute lung injury; replication_or_trend, or from phase 2 additive trend model; replication_p_trend, p value from phase 2 additive trend model; l95_trend, lower bound of the confidence interval for or from phase 2 additive trend model; u95_trend, upper bound of the confidence interval for or from phase 2 additive trend model).(XLS)  Click here for additional data file
Genes (50): ABLIM3, ANO4, ARHGAP26, ASIC2, C2CD3, CCL24, CHIT1, COL19A1, CPVL, DAB1, DOK6, FRMD4A, FSTL4, GALNT18, KLRB1, LRMDA, MEGF10, MPP7, MRNIP, MSRA, NR4A1, NTRK3, NUMB, PPP2R2A, PRKDC, PRKG1, PTCHD4, PTPRE, RC3H1, RGS6, ROBO2, SASH1, SHANK2, SLC18A1, SNRPN, SPATA31E1, SQSTM1, ST6GALNAC3, TAB2, TAF8, TCF4, THSD7A, TMCC1, TP63, TRAPPC9, TSPAN2, TSPEAR, USH2A, VWA3B, ZBTB20
